Paper: PMC7377849
Gene lists read by software from the paper's tables and supplementary files (Rummagene). Names were converted to human gene symbols, whatever the organism studied; row order is not kept.

Column: aging-12-103433-s001..xlsx-Sheet1-SLC11A1
Caption: SLC family members between ovarian cancers and normal ovarian tissues in the GEPIA database (**Supplementary File 1**)
Genes (70): SLC1A1, SLC1A4, SLC38A6, SLC1A5, SLC1A3, SLC6A13, SLC25A22, SLC15A4, SLC38A9, SLC38A8, SLC17A7, SLC25A13, SLC1A2, SLC6A11, SLC17A8, SLC7A6, SLC38A1, SLC32A1, SLC25A2, SLC7A1, SLC43A2, SLC38A11, SLC38A3, SLC36A3, SLC36A2, SLC6A1, SLC38A5, SLC38A4, SLC7A5, SLC6A18, SLC36A1, SLC3A2, SLC6A17, SLC7A10, SLC6A20, SLC38A2, SLC16A12, SLC6A14, SLC7A14, SLC7A4, SLC6A15, SLC25A29, SLC6A5, SLC25A12, SLC6A7, SLC17A5, SLC25A18, SLC7A8, SLC6A9, SLC7A11, SLC38A7, SLC36A4, SLC7A2, SLC25A38, SLC43A1, SLC1A6, SLC6A6, SLC7A9, SLC17A6, SLC25A15, SLC1A7, SLC6A19, SLC7A13, SLC16A10, SLC6A12, SLC6A8, SLC7A7, SLC7A3, SLC3A1, SLC38A10
